Gene lists read by software from the paper's tables and supplementary files (Rummagene). Names were converted to human gene symbols, whatever the organism studied; row order is not kept.

Genes (139): A2M, ACO1, AHNAK, AHSG, AMH, ANGPTL6, ANXA2, APOA5, APOC3, APOL1, AQP1, ARG1, ATP6V0D2, C1QC, C9, CA4, CACYBP, CALCRL, CAT, CCL5, CCS, CD44, CDH1, COL1A1, COL1A2, COL3A1, COL6A3, COLEC11, COPS5, CR1, CYBB, CYCS, DBH, DCD, DDOST, DEFA3, DOP1B, EEF2, EIF2S3B, ENG, EPB41L2, EVPL, FBLN1, FBP1, FCGR3A, FCN3, FDPS, GC, GGACT, GIGYF2, GNB1, GSS, H1-0, H1-4, HBB, HINT1, HIP1, HLA-DRB5, HMCN1, HMCN2, HPCAL1, IFITM1, IFT80, IGFALS, IGLL1, ITGA4, ITIH1, ITIH2, KCTD12, KLKB1, LAMTOR3, LCK, LCP1, LGALS9, LRBA, LTBP1, MAPK14, MASP1, MASP2, MED13L, MIA3, MPST, MSRA, NHERF2, NID1, NID2, NUCB1, PAFAH1B1, PDLIM5, PFKM, PIKFYVE, PKHD1L1, PLEKHG4B, PRDX2, PREX1, PRKCD, PRKCSH, PRMT5, PSMA2, PSMA3, PSMA4, PSMA5, PSMA7, PSMB6, PSMD7, PTBP1, QSOX1, RAB35, RAB8B, RANBP1, RAP1GDS1, RRAS2, RUVBL1, SCGB3A1, SDCBP, SELPLG, SERPINA10, SERPIND1, SERPINF2, SFTPA1, SHBG, SLC3A2, SLCO2A1, SPCS2, SRGN, TACSTD2, THBD, TMSB10, TNN, TRIP10, TSKU, TSPAN15, TTR, UBASH3B, UBE2V1, UGGT1, VCAN, VNN1, XPNPEP1
Column: 13578_2023_1112_MOESM1_ESM.xlsx-Table_S4-Unnamed_6

Genes (132): ACAP1, ADSL, AFM, ALDH1A1, AMPD2, AMY2B, ANTXR2, AP1G1, APPL2, ARAP1, ARF5, ATL3, B4GALT1, BAX, BPIFA1, C19orf33, C1QA, C1QB, C1S, C4A, C4BPA, CCDC110, CD37, CDHR5, CFH, CFHR2, CFHR4, CHMP5, CIDEB, CKMT1A, CLINT1, CNIH4, COL6A1, COPG1, COPS2, COPS6, CRYGN, CSTA, CSTF2T, CTDSPL, DOK3, DSG2, ECH1, ECM1, ELOC, EMILIN1, ERBIN, ETF1, FAM151A, FARSB, FAT4, FBXO7, FGR, FIS1, GLIPR2, GLOD4, GNAI2, GNG12, GPD2, GRK6, GYG1, HADHA, HRNR, HYAL1, IPO5, IRAK4, ITIH3, ITLN2, KNG1, LACRT, LCN2, LHFPL2, LPL, LRRC59, LYZ, MAPK1IP1L, MOB1A, MT-CO2, MTTP, MYH14, NAPRT, NCKIPSD, NME1, NRP1, NSFL1C, ORM2, OTUB1, OXSR1, PA2G4, PDIA4, PEPD, PGM2, PIP, PKLR, PLEKHO2, PPP1CB, PRDX1, PREP, PRPS1, PSMA1, PSMB5, PSMD12, PSMD13, PTPA, PTPRA, RAB31, RAB39A, RAB6A, RAD23B, RAP1GAP2, RNF11, SLC16A7, SLC2A1, SMIM5, STAT3, STAT5B, STK26, STK4, SUSD2, TARS1, TC2N, TF, TFRC, TMEM40, TSN, TSNAX, TSPAN4, TSPAN7, TST, TXNDC17, UBE2V2, VCAM1
Column: 13578_2023_1112_MOESM1_ESM.xlsx-Table_S4-Unnamed_7

Genes (165): A1BG, ABCB11, ACAN, ADH1B, ADH4, AIDA, AK2, ALB, ANGPT1, ANGPTL8, AP2M1, ATP6V0C, ATP6V1E1, AZGP1, B2M, BCAP31, BMP1, BPGM, BROX, BTD, C16orf54, CASP14, CAST, CCDC73, CD101, CD177, CD55, CD58, CD5L, CD8A, CDC42SE2, CDHR2, CEACAM1, CEACAM6, CFB, CFD, CIB1, CLDN3, CLDN5, CLEC3B, CNP, COL2A1, COL4A2, COPS8, COX5A, CPM, CPNE1, CXCR2, CYRIB, DAAM1, DBN1, DMBT1, DOCK11, DOCK2, DPP3, DSP, DSTN, EHD4, EPS15, EPS8L2, ERP44, EVA1B, EVI2B, EZR, F12, F13B, F3, FABP5, FAS, FGA, FGL1, FHL1, FMNL1, FYN, GMPPA, GNA11, GNG2, GP2, GPSM3, H1-5, HEG1, HGS, HK3, HLA-DRB3, HP, HSPE1, HSPG2, ISG15, ITGB2, ITIH4, JCHAIN, KLHL18, LAMTOR1, LILRA6, LMAN1, LMAN2, LRRN4, LSR, LTA4H, LTF, MMRN2, MUC21, MUC3A, MVB12A, MYO1B, NAE1, NCK2, NDRG1, NEDD8-MDP1, NIBAN1, NIBAN2, NSF, PDCD6IP, PGLYRP2, PLS3, PLSCR1, PPP2CA, PROM1, PSMB8, PSMC1, PSMD3, PSMD6, PSMF1, PTTG1IP, PXDN, RAP1A, RENBP, RHCE, RIPOR2, RTN3, RUVBL2, S100A10, SBSN, SCAMP2, SEC22B, SELENBP1, SERPINA6, SERPINB9, SERPINF1, SLC14A1, SLC2A4, SLC40A1, SLC44A4, SLC6A14, SLK, SNRPA, SNTB1, SPN, STX7, TGM3, TMC4, TMC5, TOLLIP, TRIM58, TSG101, TSPAN2, TTYH3, TUBB6, UBR4, VDAC1, VIM, VPS37B, VPS4A, VTN, VWF
Column: 13578_2023_1112_MOESM1_ESM.xlsx-Table_S4-Unnamed_8

Genes (208): AARS1, ABHD16A, ABRACL, ACADVL, ACO2, ACOT7, ADGRG6, ADPRH, AGRN, AGT, AHCYL1, AKR1A1, AKR1B1, AP2B1, ARCN1, ARHGAP6, ARL8B, ASAP2, ATP5F1C, ATP5ME, ATP5PO, ATP6V1H, BID, BLVRA, BST1, CA13, CAMP, CAPN7, CASP3, CASS4, CCNY, CD247, CDC37, CHMP2A, CHMP6, CKAP5, CLC, CLEC1B, CMIP, COPB2, COPE, COPZ1, COX4I1, CPNE3, CRLF3, CTSC, CTSG, CUL2, CYFIP2, DBI, DDB1, DDT, DEF6, DENR, DLD, DLST, DNM3, DOCK10, DOK2, DTD1, DYNC1H1, DYNLL2, EGFR, EIF2S1, EIF3B, EIF4H, EMD, EML2, ESYT2, ETFA, FGFBP2, FKBP2, FOLR3, FPR2, GATD3, GCLM, GET3, GFUS, GLRX, GLRX3, GMPR, GOT1, GOT2, GRAP2, GSTM1, GTPBP2, HAGH, HAPLN1, HBD, HBG1, HBG2, HDHD2, HINT2, HSD17B12, HSPA9, HSPH1, HUWE1, IGF2BP3, IHH, INHBE, INPP4B, INPP5A, IPO9, ITGAX, LGALS1, LRRFIP2, LSM1, LYPLAL1, MGAM, MINDY1, MTHFD1, MUC6, MYCT1, MYDGF, NBEAL2, NIPSNAP3A, NUTF2, PAK2, PCYOX1L, PDIA5, PF4V1, PFDN1, PFDN2, PFDN5, PHB1, PICALM, PIN1, PLEKHF2, PLG, PLIN3, PLP2, PLXNA4, PLXNB2, PLXNB3, PMVK, PPM1F, PPP1R7, PPP3R1, PRKG1, PRUNE1, PSMD1, PSMD5, PSME2, PTP4A2, PTPN12, PTPN18, PTPRB, PURA, QDPR, RAB18, RAB32, RAB5A, RAD23A, RBP4, RGCC, RHAG, RHEB, RHOF, RHOG, RPE, RTCB, SCAMP3, SCFD1, SEC13, SEMA4A, SERPINC1, SERPINH1, SHANK3, SIRPA, SIT1, SKP1, SLC25A11, SLC25A3, SLC7A1, SNX17, SNX2, SPTBN1, SSR4, STK24, SUGT1, SUSD1, TIMP1, TKFC, TMBIM1, TMED8, TMED9, TMT1A, TNPO1, TOM1L2, TOR4A, TSPAN1, TUBAL3, TYROBP, UBA3, UBA52, UFM1, UNC45A, UQCRC1, UQCRC2, VAMP7, VAV1, VDAC2, VPS28, VWA5A, WDR77, XPO1, XPO7, YARS1
Column: 13578_2023_1112_MOESM1_ESM.xlsx-Table_S4-Unnamed_9

Genes (45): ABCB6, ACTB, ACTR2, AHNAK, APOA1, APOA2, APOC1, APOC4, APOF, APOH, ARHGDIA, C4B, CCT5, CD81, CPN1, DBNL, DEFA3, DPYSL2, F13B, FCGR2A, GNB4, GSTO1, HBD, HSP90AB1, HSPA5, HSPB1, ICAM1, LIMS1, LY6G6F, MUC5B, MYL12A, PDLIM1, PKM, PPBP, RAB11B, S100A9, SELL, SERPINB1, SERPIND1, SNAP23, SRGN, UBA1, VASP, YWHAG, YWHAH
Column: 13578_2023_1112_MOESM1_ESM.xlsx-Table_S5-Unnamed_2

Genes (130): ABCB6, ABI1, ABI3BP, ALDH16A1, ALPL, ANPEP, ANXA1, ANXA4, APOH, APP, ATIC, ATP2A2, ATP2A3, ATP2B4, ATP5F1B, ATP6V1A, BAIAP2, BIN2, C1R, C5AR1, C7, CALD1, CAPZA1, CAPZA2, CCT5, CCT6A, CCT7, CD59, CFL1, CHMP4B, CORO1A, CRIP2, CS, DARS1, DBNL, DMTN, DPYSL2, EHD1, ENDOD1, ENO1, EPS8, ESD, F11R, FAH, FCER1G, FCGR3B, FLOT1, FMN2, GDI1, GGT1, GPRC5B, GPRC5C, H4C1, HFE, HPSE, HSP90AB1, HSPA1B, HSPA5, HSPA8, HSPD1, ITGAM, KRAS, LASP1, LCAT, LDHB, LGALSL, LIMS1, LOC102724971, LTB4R, MAOB, MTPN, NCKAP1L, NHERF1, OSTF1, P2RX1, PAICS, PCBP1, PDE5A, PDIA6, PDLIM1, PGLS, PIP4K2A, PPBP, PPIA, PRDX6, PRKAR1A, PSTPIP2, PTGS1, PTPN6, RAB11B, RAB21, RAC2, RGS19, RHOA, RTN4, SACM1L, SERPINA7, SERPINB1, SFTPD, SMIM1, SND1, SOD1, STK10, STXBP2, SYTL4, TALDO1, TJP2, TKT, TM4SF1, TNFAIP8, TPM1, TPM3, TPP1, TUBA1C, TUBB, TUBB8, TYMP, UBA1, UBA7, UNC13D, VAMP3, VAMP8, VNN2, WARS1, XPNPEP2, YES1, YWHAB, YWHAH, YWHAQ, ZYX
Column: 13578_2023_1112_MOESM1_ESM.xlsx-Table_S6-Table_S6_Exosomal_proteins_were_clustered_by_soft_clustering_in_HC_LA_and_LM_cohorts

Genes (156): A2M, ABI3BP, AFM, AGT, AMBP, APOE, ARRDC1, ATP1A1, ATP6V0A1, ATP6V1B2, BRK1, BST2, BTK, C1QA, C1QC, C1orf56, C3, C4A, CA4, CCT3, CD37, CFH, CFP, CIB1, CLDN5, CLTC, CLU, COL6A3, COLEC10, COPS5, CR1, CTSA, DDI2, EEF1D, EHD2, F11, F12, F13A1, F13B, F2, FCGBP, FDPS, FKBP1A, GC, GDI1, GPLD1, GPRC5A, GSN, GSTK1, HBA1, HBB, HBD, HBG1, HLA-DRB3, HPR, HSPG2, IFITM1, IGFALS, IGLL1, IGLL5, IQGAP1, LBP, LGALS3BP, MAPK1, MARCKS, MBL2, ME2, MUC1, MUC16, MUC4, MUC5AC, MUC5B, MYL4, MYO1C, NCKAP1L, NHERF1, NNT, NUCB1, OIT3, ORM1, ORM2, OSTF1, PABPC1, PACSIN2, PCSK6, PCSK9, PGRMC1, PIP4K2A, PLA2G7, PLG, PLSCR3, PLVAP, POSTN, PPIF, PPM1A, PRDX2, PRG4, PROS1, PSMB8, PSMB9, PSTPIP2, PTX3, PZP, QSOX1, RAB13, RAC2, RASGRP2, RRAS, RUVBL1, SAA2-SAA4, SERPINA6, SERPIND1, SERPINF2, SFTPD, SH3BGRL3, SHBG, SLC1A5, SLC44A2, SMIM1, SMIM22, SNAP23, SND1, SOD1, SPN, SPTBN4, SSC5D, ST8SIA4, STAB1, STEAP4, STIM1, STK10, STON2, STX4, SULT1A1, SYTL4, TAOK1, TBCA, TGFBI, THBS4, TNC, TNFAIP8, TNIK, TTN, TTR, TTYH3, TUFM, TXNL1, TYMP, UBE2N, UROD, VAMP3, VDAC3, VPS4B, WAS, WDR44, WIPF1
Column: 13578_2023_1112_MOESM1_ESM.xlsx-Table_S6-Unnamed_1

Genes (79): ACE, ALDH1A1, ANXA6, AP1B1, AP2A1, APCS, APEH, APOA4, APOB, APOC2, APOF, BAIAP2L1, C4BPB, C8A, CA1, CAND1, CCT8, CD14, CD81, CETP, CMTM6, COL6A2, COL6A6, COMP, COPS3, COPS4, CRTAC1, DNM2, EPB41, FAT1, FH, FN1, GPX3, GSPT1, HLA-B, HRG, HSPA4, ICAM1, IQGAP2, KPLCE, MMRN1, MSN, MYO1G, PHB2, PLTP, PRDX3, PRG4, PROS1, PSMB2, PSMB3, PSMB4, PSMB9, PTTG1IP, RAB13, RAC1, RDH11, RELN, RGS18, RRAS, SAA2-SAA4, SDCBP, SELP, SERPINA1, SERPINA4, SLC4A1, SRI, STIM1, SULT1A1, SVEP1, TGFBI, THBS4, TMOD1, TPD52L2, TXNDC5, UROD, USP14, VAPA, VDAC3, WDR44
Column: 13578_2023_1112_MOESM1_ESM.xlsx-Table_S6-Unnamed_2

Genes (134): ABCB11, ACAT2, ACTB, ACTR1B, ADH1B, ADH4, ADH5, AGRN, AHCY, AK2, AKAP19, AKR7A2, AMBP, ANK1, ANXA11, ANXA3, APOD, APOM, APRT, ATP1A1, ATP6V1B2, B2M, BCAP31, BLMH, C8G, CCS, CD151, CD34, CDHR2, CFHR1, CFP, CHMP6, CLC, CLTA, COL4A2, COPA, CORO1B, COX5A, CTSG, DDOST, DEF6, DEFA3, DPP3, DSG2, DSTN, EEF2, EGFR, EPB41, ERAP1, ERBIN, ERP29, ERP44, ESAM, ESYT1, F2, FCGR2A, FCN2, FHL1, GCA, GLIPR2, GMFG, GNAI2, GNAS, GNB4, GOT1, GRHPR, GRK6, GSS, GYPC, HGFAC, HINT1, HLA-DRB1, HP, HSPB1, HSPE1, ICAM3, IHH, ITGB2, JCHAIN, JUP, LAP3, LGALS1, LGALS3, LPA, LRG1, MAPK1, MIF, MUC6, MYO1G, NAE1, NCK2, NEDD8-MDP1, NNT, NUTF2, PCSK9, PDIA4, PLVAP, PPIF, PPM1A, PPM1F, PRDX4, PRKCSH, PSMB7, PSMD2, PTPRA, QDPR, RGS18, SEC22B, SEMA4A, SERPINE1, SH3BGRL3, SHANK3, SIT1, SLC25A5, SNAP23, SPCS2, SRI, SSC5D, STOM, STX4, STX7, TBCA, TFRC, TMSB10, TNIK, TUBB8, UBASH3B, VAMP8, VDAC1, VTN, VWF, WAS, WIPF1, YWHAG
Column: 13578_2023_1112_MOESM1_ESM.xlsx-Table_S6-Unnamed_3

Genes (118): ACHE, ACO1, ADSL, AHNAK, AHSG, ALAD, ALB, AMH, ANGPTL6, APOA5, APOC3, APOL1, ATP6V0D2, AZGP1, BPGM, BPIFA1, C1QB, C9, CALCRL, CCL5, CDC42SE2, CDH1, COL1A1, COL1A2, COL6A1, CPB2, CYBB, CYCS, CYRIB, DBH, DCD, DOP1B, DSP, ECM1, EMILIN1, ENG, EPB41L2, EVPL, FABP5, FBLN1, FBP1, GGACT, GIGYF2, GPRC5A, GPSM3, H1-0, HIP1, HLA-DRB5, HMCN1, HMCN2, HPCAL1, HRNR, IFT80, ITGA4, ITGAL, ITIH1, ITIH2, ITIH3, KCTD12, KLKB1, KNG1, LAMTOR1, LAMTOR3, LCK, LGALS9, LTA4H, LTBP1, MAPK14, MASP1, MED13L, MIA3, MPST, MSRA, MVP, MYADM, MYCT1, NID2, PAFAH1B1, PDCD6IP, PDLIM5, PFKM, PGLYRP2, PIKFYVE, PLEKHG4B, PLEKHO2, PLSCR3, PREX1, PRKCD, PRMT5, PSMA4, PSMA6, PSMA7, PSMB1, PSMB4, PSMD13, PSMD5, PSMD7, RAB35, RANBP1, RBP4, RELN, RRAS2, SCGB3A1, SERPINA10, SERPINC1, SFTPA1, SLC3A2, SLCO2A1, STK4, TACSTD2, THBD, TNN, TRIP10, TSKU, TSPAN15, UBE2V1, VNN1, XPNPEP1
Column: 13578_2023_1112_MOESM1_ESM.xlsx-Table_S6-Unnamed_4

Genes (143): ACAP1, ADAMTS13, AMY2B, ANTXR2, ANXA2, AP1G1, APPL2, AQP1, ARAP1, ARF5, ATL3, ATP6V1E1, B4GALT1, BAX, BCAM, BST1, C19orf33, C1S, CACYBP, CAT, CCDC110, CDHR5, CFHR2, CFHR4, CHMP5, CIDEB, CKMT1A, CLINT1, CNIH4, COPG1, COPS2, COPS6, CPNE1, CRYGN, CSTA, CSTF2T, CTDSPL, DDB1, DOK3, DSG1, ECH1, ELOC, ETF1, FAM151A, FARSB, FAT4, FBXO7, FCN3, FGR, FIS1, GLOD4, GMPPB, GNG12, GPD2, GYG1, H1-4, H2AC14, HABP2, HADHA, HPX, HYAL1, IPO5, IRAK4, ITLN2, LACRT, LCN2, LCP1, LDLR, LHFPL2, LMAN2, LPL, LRBA, LRRC59, LYZ, MAPK1IP1L, MASP2, MGAM, MOB1A, MT-CO2, MTTP, MYH14, NAPRT, NCKIPSD, NHERF2, NID1, NME1, NRP1, NSFL1C, OTUB1, OXSR1, PA2G4, PEPD, PGM2, PIP, PKLR, PPP1CB, PRDX1, PREP, PRPS1, PSMA3, PSMD1, PSMD12, PSMD6, PSMF1, PTPA, PTPRB, RAB31, RAB39A, RAB6A, RAB8B, RAD23B, RAP1GAP2, RAP1GDS1, RHCE, RNF11, RTN3, SELENBP1, SERPINF1, SLC16A7, SMIM5, SRGN, STK26, SUSD2, SVEP1, TARS1, TF, TMEM40, TNC, TSG101, TSN, TSNAX, TSPAN2, TSPAN4, TSPAN7, TST, TXNDC17, UBA52, UBE2V2, UGGT1, VCAM1, VPS37B, XPNPEP2, XPO7
Column: 13578_2023_1112_MOESM1_ESM.xlsx-Table_S6-Unnamed_5

Genes (328): A1BG, AARS1, ABHD16A, ABRACL, ACADVL, ACAN, ACO2, ACOT7, ADGRG6, ADPRH, AHCYL1, AIDA, AKR1A1, AKR1B1, AMPD2, ANGPT1, ANGPTL2, ANGPTL8, AP2B1, AP2M1, ARCN1, ARG1, ARHGAP6, ARID4A, ARL8B, ASAP2, ATP5F1C, ATP5ME, ATP5PO, ATP6V0C, ATP6V1H, BID, BLVRA, BMP1, BROX, BTD, C16orf54, C1RL, C4BPA, CA13, CAMP, CAPN7, CASP14, CASP3, CASS4, CAST, CCDC73, CCNY, CD101, CD177, CD247, CD44, CD55, CD58, CD5L, CD8A, CDC37, CEACAM1, CEACAM5, CEACAM6, CFB, CFD, CHMP2A, CKAP5, CLDN3, CLEC1B, CLEC3B, CMIP, CNP, COL2A1, COL3A1, COL4A1, COLEC11, COPB2, COPE, COPS8, COPZ1, COX4I1, CP, CPM, CPNE3, CRLF3, CTSC, CUL2, CXCR2, CYBRD1, CYFIP2, DAAM1, DBI, DBN1, DDT, DENR, DLD, DLST, DMBT1, DNM3, DOCK10, DOCK11, DOCK2, DOK2, DTD1, DYNC1H1, DYNLL2, EHD4, EIF2S1, EIF2S3B, EIF3B, EIF4H, EMD, EML2, EPS15, EPS8L2, ESYT2, ETFA, EVA1B, EVI2B, EZR, F3, F9, FAS, FAT1, FCGR3A, FGA, FGFBP2, FGL1, FKBP2, FMNL1, FOLR3, FPR2, FYN, GATD3, GCLM, GET3, GFUS, GLRX, GLRX3, GMPPA, GMPR, GNA11, GNB1, GNG2, GOT2, GP2, GRAP2, GSTM1, GTPBP2, H1-5, HAGH, HAPLN1, HBG2, HDHD2, HEG1, HGS, HINT2, HK3, HLA-A, HSD17B12, HSPA9, HSPH1, HUWE1, IGF2BP3, INHBE, INPP4B, INPP5A, IPO9, IQGAP1, ISG15, ITGA3, ITGAX, ITIH4, KLHL18, LILRA6, LMAN1, LRRFIP2, LRRN4, LSM1, LSR, LTF, LYPLAL1, MINDY1, MLEC, MMRN2, MTHFD1, MUC21, MUC3A, MVB12A, MYDGF, MYL4, MYO1B, MYO1C, NBEAL2, NDRG1, NIBAN1, NIBAN2, NIPSNAP3A, NSF, PACSIN2, PAK2, PCSK6, PCYOX1L, PDIA5, PF4V1, PFDN1, PFDN2, PFDN5, PHB1, PICALM, PIN1, PKHD1L1, PLEKHF2, PLIN3, PLP2, PLS3, PLSCR1, PLXNA4, PLXNB2, PLXNB3, PMVK, PPP1R7, PPP2CA, PPP3R1, PRKG1, PROM1, PRUNE1, PSMA1, PSMA2, PSMA5, PSMB5, PSMB6, PSMC1, PSMD14, PSMD3, PSME2, PTBP1, PTP4A2, PTPN12, PTPN18, PTX3, PURA, PXDN, RAB18, RAB32, RAB5A, RAD23A, RAP1A, RENBP, RGCC, RHAG, RHEB, RHOF, RHOG, RIPOR2, RPE, RTCB, RUVBL2, S100A10, SBSN, SCAMP2, SCAMP3, SCFD1, SEC13, SELP, SELPLG, SERPINB9, SERPINH1, SIRPA, SKP1, SLC14A1, SLC25A11, SLC25A3, SLC2A1, SLC2A4, SLC40A1, SLC44A4, SLC6A14, SLC7A1, SLK, SMIM22, SNRPA, SNTB1, SNX17, SNX2, SPTBN1, SSR4, STAB1, STAT3, STAT5B, STEAP4, STK24, SUGT1, SUSD1, TAOK1, TC2N, TGM3, TIMP1, TKFC, TMBIM1, TMC4, TMC5, TMED8, TMED9, TMT1A, TNPO1, TOLLIP, TOM1L2, TOR4A, TRIM58, TSPAN1, TUBAL3, TUBB6, TYROBP, UBA3, UBR4, UFM1, UNC45A, UQCRC1, UQCRC2, VAMP7, VAV1, VCAN, VDAC2, VIM, VPS28, VPS4A, VWA5A, WDR77, XPO1, YARS1
Column: 13578_2023_1112_MOESM1_ESM.xlsx-Table_S6-Unnamed_6

Genes (131): ACLY, ACTG1, ACTR2, ACTR3, ADD1, ALDOA, ALOX12, ANXA7, ARHGAP45, ARHGDIA, ARHGDIB, ARPC1B, ATP1B3, ATP5F1A, ATRN, BRK1, BSG, C8B, CAPN1, CAPZB, CCT6A, CCT7, CD84, CDC42, CFI, CLIC1, CNN2, CORO1C, CRKL, CRP, CTTN, CYB5R3, CYFIP1, DERA, ELOC, ENO2, FASN, FERMT3, FGB, FGR, FLNA, GANAB, GNAZ, GNB2, GP1BB, GP5, GPLD1, GPX1, GSTO1, HADHA, HSP90B1, IDH1, ITGA2, ITGA2B, ITGA6, ITGB3, KALRN, LAMA2, LDHA, LY6G6F, MAPRE1, MDH2, MUC1, MUC16, MUC2, MYL12A, MYLK, NAPA, NME2, NRGN, OLA1, OTUB1, PARK7, PCMT1, PDIA3, PEPD, PFKL, PGK1, PGM1, PIGR, PKM, PNP, PRDX5, PRKACB, PSMC6, PTPRJ, PYGB, RAB7A, RAD23B, RAN, RASA3, RNH1, RPN1, RPN2, SAA1, SERPINB6, SLC29A1, SLC2A3, SNCA, SNX3, SPP2, SRC, STRAP, STX11, TARS1, TBXAS1, TC2N, TFG, TFRC, TGFB1I1, TLN1, TMED10, TMEM40, TPM4, TSN, TSNAX, TSPAN4, TSPAN7, TST, TUBA1B, TUBA4A, TUBA8, TUBB4B, TXNDC17, TXNL1, UBE2N, UBE2V2, VASP, VCAM1, YWHAE, YWHAZ
Column: 13578_2023_1112_MOESM1_ESM.xlsx-Table_S6-Unnamed_7

Genes (167): ABHD14B, ACTA1, ACTN1, ACTN4, ADAM10, ADD2, AK1, ANO6, APMAP, APOC1, ARF1, ARHGAP1, ARHGAP18, ARPC2, ARPC3, ARPC5, ARRB1, ATP6V0C, ATP6V1E1, AZGP1, BANF1, BASP1, BTK, C16orf54, C1orf56, C6, CA2, CALM1, CALR, CANX, CAP1, CAVIN2, CCT2, CD82, CD9, CES1, CMPK1, CNDP1, CNDP2, COTL1, CSRP1, DCTN2, DIAPH1, DNM1L, DUSP3, ECE1, EHD3, EIF4A1, EPB42, ERMAP, F3, F8, FAS, FGG, FHOD1, FN3K, FTH1, FYB1, FYN, G6PD, GAPDH, GDI2, GNG11, GP1BA, GP9, GPI, GSR, GSTP1, H3C15, HLA-C, HLA-DRA, HSD17B4, HSP90AA1, IDH2, ILK, INF2, ISG15, ITGB1, KPNB1, LAMB1, LMAN2, MARCKS, MDH1, MME, MUC5AC, MUC5B, MYH9, MYL6, MYL9, MYO1B, NAP1L1, NCKAP1, NSF, NT5E, OLFM4, PARVB, PDCD10, PDLIM7, PEBP1, PF4, PFKP, PFN1, PGAM1, PGD, PLEC, PLEK, PLXDC2, PPIB, PPP2R1A, PRKAR2B, PRKCB, RAB10, RAB14, RAB27B, RAB5C, RALB, RAP1B, RAP2B, RASGRP2, RDX, RSU1, S100A6, SAA2, SEC22B, SELL, SKAP2, SLC14A1, SLC34A2, SLC44A1, SNRPA, SPTA1, SPTB, SPTBN4, STEAP3, STXBP2, SULT1A4, SYK, TAGLN2, TCP1, TGM2, TM4SF1, TMC4, TMC5, TMOD3, TMSB4X, TOLLIP, TPI1, TPT1, TREML1, TSG101, TSPAN2, TUBB1, TUBB6, TWF2, TXN, TXNRD1, UBE2O, UGP2, VCL, VDAC1, VIM, VNN2, VPS37B, VPS4A, VTN, VWF, WDR1
Column: 13578_2023_1112_MOESM1_ESM.xlsx-Table_S6-Unnamed_8

Genes (200): ACADVL, ACKR1, ACTR1A, ADIPOQ, ALDOC, ANXA5, APOA1, APOA2, APOC4, ARF4, ARF6, ARL6IP5, ARPC4, ATP6V0A1, ATP6V1H, BCHE, BLVRB, BPIFB1, C2, C4B, C5, CALML5, CAMK1, CAPNS1, CBR1, CCT3, CCT4, CD109, CD226, CD247, CD36, CD47, CD99, CDH5, CELSR2, CENPF, CLIC4, CMTM5, COL18A1, CPN1, CPN2, CSK, DDI2, DNAI2, DPP4, EEA1, EEF1G, EFEMP1, EFNB1, EIF5A, F2RL3, F5, FABP4, FCN1, FKBP1A, FLG2, FLII, FLOT2, FTL, GLO1, GNA13, GNAI3, GNAQ, GNG5, GP6, GRB2, GYPA, HCK, HK1, HNRNPK, HPRT1, HSD17B12, HSPA6, HSPA9, HYOU1, ICAM2, INPP4B, INPP5A, IPO7, ISOC1, IST1, ITGA5, JAM3, KATNAL2, KEL, KIF2A, KPRP, LAMC1, LCP2, LINS1, LOC102724971, LRP1, LRRC32, LSM1, LUM, LYN, MANF, MAPRE2, MARCO, MFGE8, MGLL, MMP9, MPP1, MUC4, MYL1, NAP1L4, NCAM1, NEXN, NPEPPS, P4HB, PAK2, PCYOX1, PDCD6, PECAM1, PODXL, PON1, PPP1CA, PRKCA, PSMB10, PSMC2, PSMC3, PSMC4, PSMC5, PSMD11, PSME1, PTPN12, PTPN18, PTPRC, PURA, PYGL, RAB1A, RAB1B, RAB2A, RAB5B, RAB6B, RAB8A, RAD23A, RHOC, ROCK2, RP2, RPL30, RTCB, S100A11, S100A4, S100A8, S100A9, SAR1A, SELENOP, SEMA4A, SERPINA3, SERPINA7, SERPING1, SERPINH1, SH3BGRL, SHANK3, SIRPA, SIT1, SKP1, SNX17, SNX2, SOD2, SPARC, SPTBN1, SSR4, ST13, STIP1, STK24, STON2, STXBP3, SUGT1, SUSD1, TAOK3, TGFB1, THBS1, TMED9, TNPO1, TOM1L2, TOR4A, TPP2, TSPAN1, TSPAN14, TSPAN33, TSPAN9, TUBAL3, TYROBP, UBA52, UBE2L3, UFM1, USP5, VAMP7, VCP, VDAC2, VPS28, VPS4B, VSIR, VTA1, VWA5A, WASF2, YARS1, YES1
Column: 13578_2023_1112_MOESM1_ESM.xlsx-Table_S6-Unnamed_9

Paper: PMC10540327 (part 2 of 2)
